Source: Rummagene, which extracts columns of genes from supplementary tables. Genes are given as human symbols even where the study used another organism, and not in the table's order.

Genes (23): ATP10B ATP13A2 CHCHD2 DCTN1 DNAJC6 EIF4G1 FBXO7 GBA1 GCH1 GIGYF2 HTRA2 LRP10 LRRK2 PARK7 PINK1 PLA2G6 POLG PRKN PSAP SNCA SYNJ1 VPS13C VPS35
Column: rstb.2022.0517.nxml-Table_1-gene_symbol

Paper: PMC10874702
